Paper: PMC8123454
Gene lists read by software from the paper's tables and supplementary files (Rummagene). Names were converted to human gene symbols, whatever the organism studied; row order is not kept.

Column: ijms-22-04499.nxml--Primer_Name
Caption: temperature were designed by Primer3Plus (http://primer3plus.com/cgi-bin/dev/primer3plus.cgi, accessed on 30 June 2017), as shown in **Table 3**  RT-qPCR primer sets for mouse netrin receptors and HPRTneogeninBOCCDODCCUnc5AUnc5BUnc5CUnc5DHPRT
Genes (5): NEO1, BOC, HPRT1, CDON, DCC
